Paper: PMC9614744 (part 1 of 3)
Gene lists read by software from the paper's tables and supplementary files (Rummagene). Names were converted to human gene symbols, whatever the organism studied; row order is not kept.

Column: 41598_2022_23143_MOESM3_ESM.xlsx-S1_VITD-Drugbank-VITD-Drugbank
Caption: Supplementary Tables
Genes (9): CYP2J2, CYP11A1, GC, CYP1A1, CYP3A4, CYP27A1, CYP2C8, CYP2R1, VDR

Column: 41598_2022_23143_MOESM3_ESM.xlsx-S2_VITD-PharmMapper-Unnamed_1
Caption: Supplementary Tables
Genes (128): S100A6, GLYCTK, RRP8, AHCYL2, RBP4, APBA3, BCL2A1, NR1D2, C1QBP, ACR, CMAS, UNG, UAP1, MUC1, KCNIP3, PIP4K2C, CREBBP, DDC, SDHA, RANBP2, TRPV6, RARG, LDHC, MRI1, RXRG, AR, INSRR, HSD17B4, XPOT, REPS2, MAN2A1, CENPA, IL10RA, S100B, USP14, NUDT5, TNNC2, GCM1, NPC2, POLB, INSR, CUL1, CAMK4, CES1, RNF24, SERPING1, FABP1, GOT1, MB, PPA1, MT-CYB, LSS, ANXA1, SRP19, RXRB, TAF9, ESR2, CDK2, UQCRQ, IQUB, F2, GLRB, SPC25, CYCS, ARHGAP11A, UQCRFS1, TPK1, H3C15, CAPN2, ADSL, ACTR3, CMPK1, EIF4EBP3, TAF13, PTGS1, TJP1, CYB5R3, THRB, SUOX, CYP2A6, S100A13, ACBD7, PHGDH, REPS1, TIMM9, RGS6, C3, EIF4A1, RUVBL1, OXSM, CSDE1, NPL, HBA2, ARL2, CYB5A, PRDX6, GAD1, GYG1, DAB1, RFK, GALM, SIN3B, FNTA, AHCY, RAB7A, VEGFB, PPP1R8, CD8A, H3-3B, CLPP, USP19, CITED2, ACTA1, TCEA3, MOG, S100A11, S100A12, SEC23A, NR1I3, DRAP1, EIF4E, CAMKMT, BTK, SOD2, PRPS1, PPARA, ARHGEF12, AZGP1

Column: 41598_2022_23143_MOESM3_ESM.xlsx-S3_VITD-pubchem-Unnamed_1; 41598_2022_23143_MOESM3_ESM.xlsx-S3_VITD-pubchem-Unnamed_2
Caption: Supplementary Tables
Genes (12): EHMT2, FCGR3B, ESR1, RORC, VDR, MAPT, FAS, ALOX15, GMNN, NFE2L2, AR, CYP3A4

Column: 41598_2022_23143_MOESM3_ESM.xlsx-S4_VITD-SwissTargetPrediction-Unnamed_1
Caption: Supplementary Tables
Genes (96): NPC1L1, AURKA, OPRK1, ADRA2C, ESR1, GRM2, CNR1, CTSD, PLK4, CCR5, MUSK, CYP51A1, CES2, EZH2, ALK, CYP19A1, CYP17A1, AVPR2, PYGL, MTNR1B, F11, STS, TTK, MDM4, CDK4, CHRM4, MAPK8, OPRD1, BRD2, NR1H3, CCR1, F2, PTPN1, MGLL, BRD3, KIT, DRD3, DNM1, F2R, HTR6, MDM2, GLRA1, AR, HTR2A, CES1, CSF1R, SREBF2, PFKFB3, TBXA2R, HMGCR, RET, GC, CA1, BACE2, CDC25A, AVPR1A, VDR, CHRM1, KCNA5, RORC, CDK6, BDKRB2, PRKCD, EPHB4, CHRM5, P2RY1, IL6ST, ATP12A, AKR1C3, GPR18, MTNR1A, CHRM3, ESR2, MAPK10, SMO, MELK, PTAFR, MAP2K1, BRD4, MCHR1, MAP3K14, GPR55, TRPV1, CNR2, RORA, CXCR3, SHBG, ERBB2, TOP2A, GSK3B, CA2, EGFR, TACR1, SLC6A2, NPY5R, OPRM1

Column: 41598_2022_23143_MOESM3_ESM.xlsx-S5_OP-DisGenet-OP-DisGenet
Caption: Supplementary Tables
Genes (991): CALM1, PERCC1, APOE, IFITM5, CANT1, PMM2, FES, IL17D, MGLL, CAV3, HPSE, GALNT3, U2AF1, H4C11, EFEMP2, CPT1A, FOS, IFNG, SLC25A4, VDR, PLXNA2, HSPB3, AMD1, ALPL, NIPA2, GSN, WRAP53, MSC, ATP6V1G1, APEX1, MEPE, GORAB, GLS, LTA, LEPR, HSD3B7, OSCAR, CASP3, HGF, ACHE, MARCHF11, TPH1, MOK, TNF, GDF11, HBM, IL12A, GGPS1, MECOM, TRIO, DCAF13, CTH, KL, EGFR, JUN, MAP9, PCSK7, CLIP2, CHAD, CSF1R, GOLGA6A, HPGDS, PDLIM3, GPAA1, WLS, MGME1, BICD2, DBP, SLC51A, SLC7A1, CER1, P4HB, SALL1, PIEZO1, TGFB3, SEC14L2, GSTM3, MMP2, MGP, FOXO3, VKORC1, BSCL2, ELN, H4C13, PPARG, SMAD1, SEMA6A, BMP7, MRGPRX4, NR5A1, H4C8, KDM1A, GLB1, HIVEP3, SAA1, DBH, CEACAM1, GRN, ITGA1, DLX5, LRRK1, NAT10, SERPINE1, GOLM1, IL20, BRCA1, STAT1, CST5, PARN, IRS2, TNFRSF11B, RCBTB1, RSU1, OSBPL1A, NPNT, CCL2, CX3CL1, HMOX1, ZFPM2, FDPS, GH1, ATG7, PARK7, SMAD7, FOXO1, IRAK3, CBS, ESR2, ANGPTL2, WDR35, HDAC4, GPRC6A, PUM1, ZBTB20, PRKAA2, CDC73, GAPDH, AIMP2, PAEP, POLD1, TET1, LCT, ID4, TPI1, AKAP11, ACTB, TUBB3, FTO, NFE2L2, PTMA, TAC1, NRIP1, CTC1, ATRNL1, NCF1, IFNB1, TRAF4, WDR1, B3GAT3, ANXA2, LRP6, SPIB, DNM3, FKBP10, ENO1, KDM5A, ITGAV, LGR6, ADRA2B, TCF4, KREMEN2, H4C1, RAB31, SLC37A4, EXT1, CIT, GPR55, RAPGEF5, IREB2, PHGDH, CBFB, ACP5, PROK2, ALOX12, FTCDNL1, KAT2A, SALL4, ZNF143, TERF2IP, PAH, FYN, SAMD4A, MST1R, IFT43, TSC22D3, BMP4, TP53, KCNH6, ARTN, XYLT2, LPAR2, PIR, FABP4, SOST, TINF2, STK24, METTL21C, AHR, INPP4B, SOX9, CDK1, CCR2, TRPV1, DICER1, GSTM1, CTSK, MLXIPL, SLCO2A1, LEP, PDE11A, MECP2, HSPB1, ANXA1, USE1, NELFA, IL27, MMEL1, GBP1, CRP, WDR19, COL4A4, FNDC1, RECQL4, MAP2K7, ANTXR2, AGT, FGF13, DMRT3, PLOD2, WNK4, SQSTM1, ATP4A, NOD2, FLCN, SLC25A20, PDE5A, IGF1R, HSD11B1, GATA4, WIF1, MUC1, BCHE, PSMA5, MST1, HPRT1, NTS, PTK2B, SLC7A7, DGCR2, RNF19A, H4C15, SPI1, FGF17, BCL2, KDM4B, FLT3, POMC, H4C5, RUNX2, RABGEF1, SLC22A11, RARG, RICTOR, DECR1, SVIL, AGER, TRAF3, TET2, PYCR1, HDAC3, PRKAR1A, RAB3GAP1, HMGA2, NSD1, H4C4, WNT5A, IGSF23, KISS1R, CHD7, LRP4, CRTAP, ATIC, XXYLT1, TXNRD1, CCL20, HS6ST1, IGF1, WNT1, FGF23, CTHRC1, PLIN2, TTR, LAMA3, PIP5K1B, IL6R, S100A12, H4C6, GTF2H1, PROP1, PRDM5, CST3, COL1A1, SLCO6A1, COMT, TCF7L2, HSD17B1, CYBB, HAP1, ST3GAL4, MARK3, AHSA1, UBE2K, MITF, SPRY4, GALT, ARSA, BRD2, CXCR4, SLC26A2, ETFA, CXXC1, AKR1B1, METTL3, TWIST1, PDE8B, PRDM2, FOXA1, GLP1R, PPARA, RTEL1, PLIN4, RSPO1, FGA, SOAT1, DMD, RPL29, CYP17A1, PDIA2, SFRP1, PYY, NHP2, GPR42, AMFR, IL17A, ADRA1A, PIK3CG, IL12RB1, CD38, CCL27, DNASE1L3, TRIM16, ABCC9, ARCN1, DCTN4, BMP1, CXCL8, HIRA, PRL, PRKAA1, CRX, TNPO3, VAMP7, RRM2B, VANGL1, SETD7, COL1A2, IFT52, TMEM64, CA2, ALB, WNT16, SLPI, BGLAP, NFKBIA, ZBTB40, PRLR, HSPB2, FGFR1, TGFB1, TTK, CD80, CNR2, GREM2, STARD3, SHBG, AKR1A1, LAMC2, ERCC6, HLA-B, FGB, SMPD1, CASR, SH3PXD2B, DDIT3, H4C12, AHSG, TNFRSF1B, ITGB2, ATP6V1H, DKC1, NR4A1, CXXC5, MAPK8, AIP, MRGPRX1, TONSL, FGF8, PIK3CB, NOX4, PADI1, AKR1C4, BAZ1B, JUNB, P2RX7, NDUFAB1, PPBP, OSTM1, GORASP1, SLC41A1, S100A4, PKM, GPER1, PDLIM4, KAT8, TERT, ARHGEF3, MAP3K1, RAB7B, KCNJ8, TBC1D8, GSR, HDAC5, COMMD3-BMI1, POF1B, LMNA, PCCB, SOX4, GPX1, MTNR1B, SLC34A1, CAMKK2, RUNX3, SOD2, SPARC, CAV1, ALDH7A1, PRKACA, VPS35, MYOG, IFRD1, TAC3, DRAM1, AGRP, TRAF6, EDNRA, DKK1, G6PC1, AKT1, TMEM135, IDUA, IL34, RXFP2, MAPK3, HFE, GTF2IRD1, DUSP14, PFN1, SUFU, GCG, DCAF6, WNT5B, SMURF1, LRP1, GPNMB, VEGFA, COMP, BRS3, JUND, CYP3A4, AR, B3GALT6, POLG2, TBL2, RPS5, CLCF1, ANGPT1, PTPN11, HLA-A, SOD1, PLOD1, IL1B, ADCY10, SLC11A2, NELL1, DDOST, IGFBP5, ALPP, HLA-DQA1, FRZB, BACH1, ABCC6, THY1, OXA1L, HMGCR, IL33, S1PR2, MYC, COL11A1, ABO, NGLY1, NSD2, IFNGR1, ARMC5, BMP15, TNFRSF11A, ZNF423, MACF1, SRM, ZNF266, ANOS1, BMI1, F10, LRPPRC, PON1, OXER1, H4C2, MYDGF, CA8, TIPE2, ZGLP1, CTNNB1, CASP1, BCAR1, CYP11A1, RETN, CLEC11A, COL9A3, IFIT2, SLC2A1, CHST3, CCK, ELAVL2, BGN, OR2AG1, IRS1, STAT3, GABPA, MRPL49, GNAS, PKN3, STING1, BMPR1B, FASN, PPARGC1A, UGT2B17, SET, WWTR1, POSTN, DCDC2, SBDS, ATG5, KIT, IL1A, SELENOP, TRAP, NFKB1, ZNF384, PTHLH, GTF2B, IL6ST, HDAC1, PNP, DDR2, EIF2AK3, IL17B, NKRF, MT1G, ATP7A, GPBAR1, MSTN, POU2AF1, CALCA, NR1I2, TM7SF2, HNF1A, HSPG2, ALDH1A1, OXCT1, NDUFAF1, TCF7, GC, HNRNPL, GNRH1, ENPP1, IL10, AMH, VCL, TRIP11, ADIPOR1, PHF20, CCN6, IL6, BMP2, INSL3, TNFSF13B, NUP62, SGMS2, SNX10, SMAD6, RMND1, CYP27A1, GGCX, USB1, HJV, TGFBR1, APLN, ATP12A, ABCB1, CRBN, FZD4, SMAD3, MMP3, SIRT1, GTF2I, IRF2, CALCR, ADM, ASIC2, MLPH, RORA, KDM4A, F2R, PTGER4, PLEKHO1, IDH2, DPEP1, NOP10, PLS3, SRC, LBP, PRMT1, CD44, NPY, KISS1, KLF10, PRKCD, MAB21L2, MEN1, HIF1A, CLOCK, CRK, CD40, H4C3, FANCC, CYP11B1, ICAM1, SEM1, EHMT1, ACAD8, FLII, IFIH1, GSTT1, RPL31, TNFSF15, MMP13, NFKB2, PRDX3, CTSB, SYN2, CRHR1, LAMB3, GNRHR, GPD2, SOX6, GPATCH1, HPGD, CCT2, MTOR, SEMA3A, RSPO3, MCF2L, MUC16, FASLG, CLCN5, GSTP1, WDR11, CCDC170, HBB, RPLP0, SMAD5, DOCK5, NSMF, TAT, ADRB2, IL32, MMP14, DSPP, USP8, IL1RN, EIF3K, POLDIP2, POLG, ABI1, EZH2, C1QTNF4, RAP1A, CX3CR1, CYP24A1, ZNF469, ZNF410, MMP9, ACKR3, SERPINA1, COL7A1, SMURF2, CA10, NOS3, PROKR2, QPCT, MBL2, DOT1L, SSTR4, NFATC1, CAT, CYP27B1, TIMP1, EPHB2, TNFSF11, RBP4, ESR1, EPHA2, NOG, FOSB, NNAT, HSD17B2, ACE, LOX, PTH, SMARCA1, SRY, ADRA1D, HP, SMAD4, RPL11, MTHFR, TRPS1, ADCY5, BANF1, LIMK1, CTDP1, TMEM165, TGM2, DAAM2, SPTBN1, PIK3CA, NHERF1, CLCN7, TIMP2, PTEN, LRP5, GK, MAPK14, RUNX1T1, AGPAT2, PSMA2, DOK6, ITGB1, CRY2, TWNK, H4C14, TUBA1B, WWP1, ANGPTL7, NR3C1, SNCA, IL37, CPE, ALDH2, ATXN1, HSD3B2, MAS1, BHLHE40, PLEK, HAMP, PTN, FGF21, PCNA, CYP1A1, CILK1, VPS13B, STOM, ACTG1, ALOX15, ADCY6, HSP90AA1, CSF1, LPAR3, ASAH1, MMP17, HLA-DQB1, SP1, SIGLEC15, HSD17B4, FGF2, CYP2B6, SETD2, SLC12A1, ADIPOQ, PTPRF, GPR151, WRN, LGR4, CYP19A1, BRCC3, GPR35, GLO1, INS, AEBP1, PGLS, FSHR, CIITA, RFC2, SULT2A1, ANGPTL4, ACR, PEX12, ZMPSTE24, KHDRBS1, JAK2, PTCH1, DNER, SMS, C1QTNF3, SIRT2, ESRRA, WT1, GNE, TOB1, VCAM1, PTH1R, GHR, LETM1, PDIK1L, RPGR, KDM6B, CYB5A, CDH1, POR, WNK1, THSD4, ZDHHC13, JAK1, MMP1, VPS53, BEST1, RELA, NOTCH2, SEPTIN4, PSAT1, CSE1L, CTNND1, ANKH, TNFRSF1A, GRAP2, GDF2, KAT2B, SIRT3, MAFB, CXCR6, CAP1, DLL3, LTB4R, SMAD9, SPP1, CLU, PLXNA3, TRPV4, TMCO1, LGMN, CYP1B1, TLN1, BAX, AGBL2, SLC12A3, RAN, ACE2, SLIT3, CSF2, TUG1, TSPAN5, SLC25A19, SFRP4, SMUG1, IL15, DPP4, ASRGL1, DEPTOR, REN, TFRC, LTF, IRF5, NOX1, TESMIN, WWOX, MAPK7, GJA4, CTSZ, TLR4, PLK3, BDNF, GPC6, MT-ATP6, PIK3CD, CCL11, JAG1, ANPEP, CSF3, MRGPRX3, PTRH1, ROR2, IFT122, SQOR, TPM4, H4C9, GSTK1, HSD11B2, NR0B1, BMP2K, PTX3, HSPD1, IL3, CDK9, S100P, OGN, PCCA, IGF2, IFIT1, GPLD1, LIFR, MALT1, FABP3, MCM6, SYT1, NTRK1, CLC, STRA6, DUSP6, MIER1, ATP7B, CDH23, GPR39, FBLN5, THSD7A, SATB2, BMP3, PRDM6, WNT3A, RARRES2, NLRP3, CDX2, CREB1, PIGT, SMAD2, SIRT6, AKR1D1, CXCL12, PRKAB1, PLG, SPRY1, KDM7A, TACR3, MAPK1, NAMPT, ADAMTS2, GALNS, COASY, GFI1, CAVIN1, CCR5, PLEKHA1, UBE2Z

Column: 41598_2022_23143_MOESM3_ESM.xlsx-S7_OP-NCBI-OP-NCBI
Caption: Supplementary Tables
Genes (321): SLC1A3, ITGA2B, NOD2, ITGA1, TRAF6, IBSP, PLOD1, TWIST1, FZD4, SLC34A1, IL1A, ALDH7A1, THSD7A, NLRP3, IL1B, ENTPD1, CARM1, LCT, HMGA2, KDM5A, ETS1, MAPK3, WRN, WLS, FTO, IL10, FSHB, AMFR, GGCX, NOD1, CCR2, SMAD7, IRS2, NOS3, BMP2K, ALOX12, XYLT2, ACE, LEP, GSTT1, FOXP1, ASCC1, MTOR, POMC, CCDC170, ANXA1, MMP3, INSL3, MEF2C, IL15, CRY2, COL9A1, CTNNB1, SOX9, CD44, CCL20, HGF, COL3A1, TMCO1, CX3CL1, LRP4, WNT3A, SOX6, SNX10, PLS3, SLC6A4, ZNF467, SMAD3, IGF2, NOX4, CSTA, SPON1, PTHLH, RAP1A, CYP27B1, PPARGC1A, SCG2, GPR68, PTPN11, MMP1, COL1A1, CA8, ADIPOQ, DKK1, TRPV1, AR, ADRB2, FTCDNL1, SERPINH1, NPNT, CD47, SERPINA12, OGN, VDR, CDX2, ANXA2, APP, IL1RN, IL17A, THSD4, RMND1, WNT1, BMP2, ASIC2, SP7, ATP6V1H, IGF1R, IL1R1, SLC19A2, PDCD1, NMU, BRCA1, DNM1L, ADORA2A, CD320, ALDH2, NHERF1, WNT3, ADCY5, CYP1A1, ESR2, KAT2A, BMP4, FGFR2, JAG1, CTSK, IL16, CCL4, SLC19A1, TIPE2, VPS13B, RARRES2, FRZB, NPY, WNT16, P2RX4, GH1, ITLN1, GALNT3, NOTCH1, CD40, FGF2, MIF, THBS1, SATB2, FBXO33, MTNR1B, CLCF1, CASR, GHR, IL18BP, NPY2R, PTX3, ICAM1, TUBA1B, TSPAN12, TSC22D3, SIRT6, NOTCH2, SPARC, SMAD2, BDNF, QPCT, HDAC4, MAPK1, TGFB1, CER1, CCL2, RETN, NPPB, RUNX2, SFRP4, CYP17A1, PLEKHO1, DVL2, NOS1, CYP1B1, ESR1, GSN, UGT2B17, IL6, SFRP1, RXFP2, FDPS, IL31, EFNB2, GREM2, OSBPL1A, MC4R, WNK4, LRP6, SERPINE1, MST1R, FGF23, DOK6, VKORC1, SPP1, COL6A1, IL33, TYMS, MAP9, AHSG, PSMC6, LRP5, CCNE1, PTGER4, PTN, CST3, PTK2B, SPP2, COL1A2, NMUR2, PDLIM4, TNFRSF1B, HESX1, IGF1, ALPL, CNR1, SGMS2, AKT1, RHOA, EPHB2, VANGL1, ATF6, PUM1, ZNF410, HSPA5, WWTR1, GDF11, MTHFR, SPRY1, BIRC2, HLA-B, MCM6, CA10, LGR4, DCAF13, FGF21, POSTN, BGLAP, ALB, CARTPT, SQOR, TMEM64, ARHGEF3, SYNE3, PRKCQ, LGMN, TYROBP, YWHAH, KIT, SOST, RNF185, SHBG, DPP4, IL37, SLC22A11, WNT5A, GLS, LTF, SOD2, LRRC4C, CYP19A1, BIRC5, PTH, NOG, SIRT1, TLR4, TCN2, CXCL8, P2RX7, SAA1, ACE2, IFNG, HLA-A, UPF1, CCN4, SLC22A9, KL, DOCK5, S100A4, TNFSF11, ALOX15, GSTM1, VIP, SLC11A2, VEGFA, GC, APOE, COL13A1, CNR2, TNFRSF11A, TBX15, BRCA2, ABCB1, HSD11B1, TP53, CALCR, DNMT3A, TBC1D8, PTEN, CYP3A4, TNF, MBL2, PON1, GNAS, COLEC10, TNFRSF11B, MCF2L, ZYX, PER3, FGFBP1, STAT1, LTA, TGFB2, LEPR, ANKH, HP, PRKAR1A, MMP14, PIK3CA
